Paper: PMC13788053
Gene lists read by software from the paper's tables and supplementary files (Rummagene). Names were converted to human gene symbols, whatever the organism studied; row order is not kept.

Column: 44466_2026_64_MOESM2_ESM.xlsx-Supplementary_table_3-Supplementary_table_3_Genes_used_to_construct_module_scores
Genes (12): ANXA1 CCL19 CCR2 CCR7 HLX IFNG IRF1 ISOC1 RIPK2 SOCS5 STAT1 STAT4

Column: 44466_2026_64_MOESM2_ESM.xlsx-Supplementary_table_3-Unnamed_1
Genes (16): ASCL2 B3GAT1 BCL6 CD28 CD40LG CD69 CXCR5 FAS FOXP1 GPR183 ICOS IL6 PDCD1 RC3H1 RC3H2 TNFRSF4

Column: 44466_2026_64_MOESM2_ESM.xlsx-Supplementary_table_3-Unnamed_2
Genes (9): CSF2 IFNG IL13 IL16 IL2 IL23A IL24 IL32 IL6

Column: 44466_2026_64_MOESM2_ESM.xlsx-Supplementary_table_3-Unnamed_3
Genes (23): ICAM1 ITGA10 ITGA11 ITGA2 ITGA2B ITGA3 ITGA4 ITGA5 ITGA6 ITGA8 ITGA9 ITGAD ITGAE ITGAL ITGAM ITGAV ITGB1 ITGB2 ITGB3 ITGB5 ITGB7 ITGB8 SELPLG

Column: 44466_2026_64_MOESM2_ESM.xlsx-Supplementary_table_3-Unnamed_4
Genes (8): GNLY GZMA GZMB GZMH GZMK GZMM NKG7 PRF1

Column: 44466_2026_64_MOESM2_ESM.xlsx-Supplementary_table_3-Unnamed_5
Genes (9): CD27 CD38 CD44 CD69 HLA-DRB1 IL2RA TNFRSF9 TNFSF4 TUBA1B

Column: 44466_2026_64_MOESM2_ESM.xlsx-Supplementary_table_3-Unnamed_6
Genes (11): CCR2 CCR3 CCR4 CCR5 CCR6 CCR8 CXCR3 CXCR4 CXCR5 CXCR6 XCR1

Column: 44466_2026_64_MOESM2_ESM.xlsx-Supplementary_table_3-Unnamed_7
Genes (9): BTLA CD200R1 CTLA4 HAVCR2 INSR KLRC1 LAG3 PDCD1 TIGIT
